Paper: PMC10245122 (part 4 of 4)
Gene lists read by software from the paper's tables and supplementary files (Rummagene). Names were converted to human gene symbols, whatever the organism studied; row order is not kept.

Column: mmc14.xlsx-Cons_PEIs_in_RAD_hg38-Table_S14_Species_conserved_and_human-specific_PEIs_of_each_adipose_tissue_across_three_mammals
Caption: Supplementary Table 14
Genes (2468): A3GALT2, AAMP, ABCA1, ABCA12, ABCA3, ABCB5, ABCB9, ABCD2, ABHD14A, ABHD16B, ABHD2, ABI1, ABL1, ABLIM1, ABLIM3, ABRAXAS2, ABTB2, ACADS, ACAP2, ACBD6, ACCS, ACCSL, ACD, ACO1, ACO2, ACRBP, ACSS2, ACTA2, ACTB, ACTG1, ACTL6A, ACTMAP, ACTN1, ACTN3, ACTN4, ACTR1A, ACTR5, ACYP1, ADAM11, ADAM12, ADAM19, ADAMTS1, ADAMTS13, ADAMTS15, ADAMTS16, ADAMTS4, ADAMTSL2, ADARB1, ADCK2, ADCY5, ADCY6, ADCY7, ADD1, ADGRB2, ADGRD2, ADGRL1, ADIPOQ, ADIPOR2, ADM, ADO, ADORA2A, ADPGK, ADRB2, AFDN, AFF1, AFG2A, AGFG1, AGO2, AHCYL1, AHNAK, AIG1, AIMP2, AJUBA, AK1, AKAP8, AKIP1, AKR1D1, AKR1E2, ALAD, ALDH1A1, ALDH1A3, ALDH4A1, ALG3, ALKAL1, ALKBH5, ALPL, AMBP, AMHR2, AMOTL2, ANAPC13, ANAPC16, ANGPT4, ANGPTL2, ANGPTL8, ANKRD17, ANKRD29, ANKRD33, ANKRD34A, ANKRD39, ANKRD44, ANKRD54, ANKS1A, ANLN, ANO6, ANTXR1, ANXA11, ANXA13, ANXA4, ANXA6, AOAH, AOC2, AP1G2, AP1M2, AP2M1, AP2S1, AP3B1, AP3M2, AP4B1, AP4E1, AP5S1, APBB2, APCDD1, APH1B, APMAP, APOA2, APOE, APOF, APOH, APP, APRT, AQP3, AQP5, AQP6, AQP8, ARAP1, ARAP3, ARF6, ARFGAP3, ARFGEF2, ARFRP1, ARHGAP10, ARHGAP18, ARHGAP21, ARHGAP22, ARHGAP23, ARHGAP26, ARHGAP29, ARHGAP35, ARHGAP42, ARHGEF1, ARHGEF10L, ARHGEF12, ARHGEF17, ARHGEF28, ARHGEF37, ARID1A, ARID3A, ARID4B, ARID5B, ARL3, ARL4C, ARL6IP4, ARMC12, ARMC2, ARMC7, ARMH3, ARPC3, ARPC5, ARPC5L, ARRB1, ARRB2, ARRDC2, ARRDC3, ARTN, AS3MT, ASAP2, ASAP3, ASB6, ASCC1, ASCC2, ASGR1, ASH1L, ASIC1, ASPA, ASPH, ASTN1, ATAT1, ATF7IP, ATG101, ATG16L2, ATG4B, ATG4C, ATL1, ATOH8, ATP13A3, ATP23, ATP6V0A1, ATP6V0D2, ATP6V1B1, ATPAF2, ATXN1, ATXN10, ATXN7L2, ATXN7L3, AUP1, AVIL, AVPI1, AXDND1, AXL, AZIN2, B3GALT1, B3GNT4, B3GNT5, B4GALNT1, B4GALNT4, B4GALT1, B4GALT3, B4GALT5, BAIAP2, BAIAP2L1, BAIAP2L2, BAMBI, BANF2, BARX1, BCAR3, BCKDK, BCL2L14, BCL6, BCL7C, BCL9L, BCR, BECN1, BEST1, BEST2, BEST4, BFSP1, BHLHE40, BICRA, BIN3, BLNK, BLOC1S4, BMP2K, BMP6, BMPR2, BOD1L1, BRCA1, BRD3, BRD7, BRDT, BRF2, BRME1, BSCL2, BSN, BTBD16, BTBD18, BTG1, BUB1, BYSL, C10orf67, C13orf46, C16orf54, C16orf86, C17orf107, C19orf12, C19orf47, C19orf67, C1QA, C1QBP, C1QC, C1QL1, C1QL4, C1orf105, C1orf162, C1orf216, C1orf87, C22orf23, C22orf31, C2CD5, C3orf18, C3orf49, C3orf62, C6orf136, C6orf52, C9orf43, C9orf50, CA11, CA2, CAB39, CABLES1, CABP1, CABP7, CACNA1G, CACNG8, CACYBP, CALCRL, CALD1, CALHM3, CALHM5, CALM1, CALM2, CALML4, CAMK2G, CAMK2N1, CAMSAP2, CAPG, CAPN11, CAPN7, CAPZB, CARMIL2, CASC3, CASKIN2, CASP7, CASTOR1, CATIP, CATSPERG, CAVIN1, CBL, CBLB, CBLC, CBX2, CBX4, CBX5, CBX6, CBX8, CC2D1A, CCDC110, CCDC112, CCDC12, CCDC124, CCDC127, CCDC142, CCDC174, CCDC177, CCDC181, CCDC188, CCDC194, CCDC28A, CCDC42, CCDC71, CCDC8, CCDC80, CCDC82, CCDC85B, CCDC9, CCDC97, CCER2, CCIN, CCL17, CCM2L, CCN2, CCN6, CCNB1IP1, CCND1, CCND3, CCNP, CCNY, CCR10, CCR5, CCR7, CCRL2, CCS, CCT8, CD163, CD164L2, CD200, CD34, CD3D, CD3G, CD4, CD79A, CD82, CD9, CD93, CDA, CDC16, CDC42BPG, CDC42EP1, CDC42EP2, CDC42EP4, CDH10, CDH23, CDH24, CDH9, CDIPT, CDK17, CDK2AP1, CDK6, CDK9, CDKL1, CDKL3, CDKN1B, CDKN1C, CDKN2D, CDKN3, CDO1, CDPF1, CDRT4, CDX1, CEBPA, CEBPB, CEBPD, CEBPG, CELSR1, CENATAC, CENPM, CEP170, CEP55, CEP63, CERCAM, CETN1, CFAP100, CFAP157, CFAP20, CFAP45, CFAP58, CFAP73, CFAP77, CFD, CFL2, CGAS, CH25H, CHCHD1, CHD7, CHD9, CHMP4B, CHODL, CHRD, CHRM2, CHRM4, CHRNA1, CHRNA2, CHRNA3, CHRNB3, CHST15, CHST3, CHSY1, CIAPIN1, CIBAR2, CIDEA, CIMIP1, CIMIP2B, CIMIP2C, CIMIP6, CIMIP7, CIPC, CISD2, CISH, CLASP1, CLASP2, CLASRP, CLCN1, CLCN2, CLDN1, CLDN19, CLDN5, CLIC4, CLK2, CLPS, CLPSL2, CLPX, CLRN3, CLUL1, CMIP, CNDP2, CNNM2, CNOT10, CNPPD1, CNTNAP1, COA1, COG3, COL10A1, COL14A1, COL15A1, COL18A1, COL1A1, COL1A2, COL27A1, COL4A2, COL4A3, COL6A3, COMMD3, COMMD4, COMMD5, COPG1, COQ2, COQ9, CORO1C, CORO2B, COX19, COX20, COX4I2, COX7A1, COX8A, CPED1, CPN1, CPNE5, CPSF4, CPSF4L, CPT1A, CPVL, CREB3L1, CREB3L2, CREBBP, CREM, CRIM1, CRLF1, CRNKL1, CRTC1, CRTC2, CRTC3, CRYBA2, CS, CSF1, CSK, CSNK1A1, CSNK1G3, CSRNP1, CSRP1, CSTPP1, CTCFL, CTDSP1, CTDSP2, CTDSPL, CTF1, CTNND1, CTRC, CTSW, CTSZ, CTTNBP2NL, CUEDC1, CUL4A, CUX1, CXCL16, CXXC5, CYB561D1, CYB561D2, CYB5B, CYC1, CYP1A2, CYP24A1, CYP26B1, CYP2S1, CYP2U1, CYP4V2, CYTH3, CYTL1, DAAM1, DAD1, DAO, DBNDD2, DBP, DCAF1, DCLRE1B, DCN, DCPS, DDIT4, DDR1, DDX20, DDX25, DDX39B, DDX54, DDX55, DDX59, DEF6, DEFB124, DELE1, DENND2A, DENND4B, DENND6B, DEPTOR, DESI2, DGKD, DHCR7, DHH, DHRS1, DHX16, DHX29, DHX30, DHX8, DHX9, DIAPH1, DIO1, DIP2B, DIPK1A, DKK1, DLG1, DLL1, DLX3, DLX4, DMAC1, DMBX1, DNAAF19, DNAAF5, DNAH1, DNAJB12, DNAJC22, DNAJC27, DNAJC5G, DND1, DNM2, DNM3, DNMBP, DNPEP, DNTT, DOC2A, DOCK3, DOK6, DOLK, DPCD, DPF2, DPF3, DPH1, DPM1, DPM2, DPYSL3, DQX1, DRC12, DRC7, DSCAML1, DSCC1, DTL, DTX1, DUSP1, DUSP16, DUSP22, DUSP4, DUSP6, DYSF, E2F2, EBF1, EBF2, EBNA1BP2, ECE1, ECHDC3, EDIL3, EEF1AKMT4, EEF1G, EEF2K, EEFSEC, EEPD1, EFNA2, EFR3B, EGFR, EGR1, EGR3, EHD1, EIF1B, EIF2B2, EIF2B3, EIF2B5, EIF4A1, EIF4G2, EIF4G3, ELAC1, ELANE, ELF2, ELF3, ELK3, ELL2, ELN, ELOVL1, ELOVL3, EMC4, EMC8, EML1, EMP1, EMX2, ENAH, ENC1, ENDOU, ENKD1, ENO4, ENOPH1, ENOSF1, ENSA, EP300, EPAS1, EPB41, EPB41L4A, EPC1, EPHA1, EPHA2, EPHB2, EPHB3, EPHX2, EPN3, EPOR, EPS8, ERF, ERLIN2, ERN1, ERP27, ERRFI1, ESAM, ESPL1, ESYT1, ESYT2, ETNK2, ETS1, ETS2, ETV1, ETV4, ETV6, EVX2, EXOC7, EXOC8, EXOSC1, EXOSC2, EXOSC4, EXT1, F11, F3, FAAH, FAAP100, FAAP20, FABP4, FABP5, FABP6, FABP9, FADD, FADS3, FAH, FAM110A, FAM131C, FAM171A1, FAM174B, FAM177B, FAM194C, FAM43A, FAM53B, FAM78A, FAM91A1, FASN, FASTKD2, FASTKD3, FBN1, FBN3, FBXL14, FBXL18, FBXL19, FBXL5, FBXO2, FBXO32, FBXO34, FBXO7, FCER1G, FCHSD2, FCN1, FCRLA, FEN1, FERMT2, FES, FEV, FFAR2, FFAR4, FGD2, FGD6, FGF1, FGF18, FGF2, FGFR1, FGL1, FGR, FHIP2A, FIBP, FIGN, FILIP1, FIMP1, FITM2, FIZ1, FJX1, FKBP5, FKBP8, FKRP, FLI1, FLII, FLNB, FLOT1, FLT1, FMNL1, FMNL2, FMNL3, FMOD, FNBP1, FNBP1L, FNDC3B, FNDC5, FNDC8, FOS, FOSL2, FOXC1, FOXC2, FOXF1, FOXJ1, FOXK1, FOXL1, FOXM1, FOXO1, FOXP1, FOXP4, FOXRED1, FOXS1, FPGS, FRMD3, FRMD8, FRS2, FRS3, FSCN1, FSCN2, FUBP1, FURIN, FXYD6, FYN, FZD4, FZD5, G3BP2, GAB2, GABRR3, GADD45A, GADD45B, GADD45G, GADD45GIP1, GALNT1, GALNT10, GALNTL6, GALR3, GAN, GANAB, GAREM2, GARIN1A, GARNL3, GARRE1, GAS6, GAS7, GASK1B, GATA2, GATA6, GATAD2A, GATAD2B, GBA2, GBF1, GBGT1, GBX2, GCK, GDF10, GDF11, GDF2, GDF5, GDF7, GDPD5, GEMIN6, GFAP, GFOD1, GFOD2, GGPS1, GGT7, GHRH, GID4, GIGYF1, GJA1, GJB3, GLDN, GLG1, GLI1, GLIS2, GLS2, GLTP, GLTPD2, GLUL, GMFG, GNA11, GNA12, GNAI2, GNAQ, GNAT1, GNG3, GNMT, GNPDA1, GNPTAB, GOLGA1, GP1BB, GPAT3, GPATCH3, GPC1, GPCPD1, GPD1, GPR107, GPR142, GPR153, GPR157, GPR179, GPR183, GPR19, GPR3, GPR45, GPRC5B, GPRC5C, GPX1, GPX3, GPX4, GRAMD2B, GRAMD4, GRB2, GRIN2C, GRINA, GRK2, GRK3, GRM1, GRN, GRPEL2, GSG1, GSK3B, GSN, GSX1, GTF3C6, GTPBP2, GTSE1, GXYLT1, HAPLN2, HAUS8, HBEGF, HCAR1, HCN3, HCRTR1, HDAC10, HDAC7, HDDC2, HEATR3, HECA, HECTD3, HECTD4, HEG1, HEMK1, HES1, HES3, HEXB, HEXIM1, HEXIM2, HEY1, HEY2, HHLA1, HIC1, HIF1A, HIGD1B, HINT3, HIP1, HIP1R, HIPK4, HK2, HLA-DMA, HLX, HMG20A, HMGA1, HMGN4, HMGXB3, HNF1A, HNRNPA1, HNRNPD, HNRNPDL, HNRNPLL, HNRNPU, HNRNPUL1, HOGA1, HORMAD2, HOXA13, HOXA2, HOXA3, HOXA5, HOXA7, HOXB13, HOXB3, HOXB4, HOXB5, HOXB6, HOXB8, HOXB9, HOXC10, HOXC11, HOXC4, HOXC5, HOXC6, HOXC8, HOXC9, HOXD13, HOXD3, HOXD4, HOXD8, HOXD9, HPCAL1, HPS3, HS1BP3, HS3ST6, HSD11B1, HSDL2, HSP90AB1, HSPA1L, HSPB3, HTR3A, HTR7, HTRA1, HTRA2, HTRA3, HTRA4, HYCC2, HYI, ICAM4, ICAM5, ID1, ID3, ID4, IDE, IER3, IER5, IER5L, IFI6, IFNLR1, IFT27, IGF1, IGF1R, IGF2R, IGFBP7, IHH, IL15, IL16, IL17REL, IL27, IL27RA, IL6, IL6ST, IL9, ILF2, ILF3, ILK, ILKAP, INA, INCENP, ING2, ING3, INHBB, INHBC, INHBE, INKA2, INO80C, INPP5D, INPP5F, INPP5K, INPPL1, INS, INSIG1, INSR, INTS5, INTS6, INTS7, IPPK, IQCC, IQCH, IQGAP1, IRAK2, IRF1, IRF2, IRF8, ISCU, ITGA6, ITGA8, ITGA9, ITGAL, ITGB1, ITGB4, ITGB5, ITGB7, ITGBL1, ITIH2, ITIH5, ITM2B, ITPK1, ITPKB, ITPKC, ITPR1, ITPR2, ITPRIP, IYD, JADE2, JAK2, JAM2, JDP2, JMJD1C, JRKL, JUNB, KANK2, KANSL1, KANSL1L, KAT2B, KATNB1, KCNB1, KCNC1, KCNC4, KCNE3, KCNIP2, KCNJ11, KCNJ2, KCNJ8, KCNK17, KCNMA1, KCNN3, KCNRG, KCNU1, KCTD12, KCTD13, KCTD15, KDM2A, KDM6B, KDM7A, KEAP1, KHDRBS1, KHNYN, KIAA0319L, KIAA1614, KIF12, KIF13A, KIF18B, KIF25, KIF27, KIF3C, KIFC3, KIRREL1, KLF10, KLF11, KLF15, KLF2, KLF3, KLF6, KLF7, KLF9, KLHDC10, KLHDC4, KLHDC8A, KLHDC8B, KLHDC9, KLHL3, KLHL31, KLHL35, KLKB1, KLRG1, KMT5A, KPNA3, KRAS, KRT74, KRT85, KRTDAP, LAMA3, LAMA4, LAMB2, LAMC1, LAMTOR1, LAMTOR3, LAP3, LBX1, LBX2, LCLAT1, LCTL, LDLRAD2, LDLRAD3, LDLRAD4, LDLRAP1, LECT2, LEO1, LGALS1, LGALS12, LGALS3BP, LGALS4, LGR4, LHFPL5, LHFPL6, LHFPL7, LHX6, LIF, LIMCH1, LIMD1, LIPG, LITAF, LIX1L, LLGL2, LMAN1, LMBR1L, LMNA, LMNB2, LMO7, LMOD1, LOX, LOXHD1, LPAR1, LPL, LRCH1, LRFN1, LRFN3, LRIG1, LRMDA, LRP1, LRP4, LRP6, LRRC24, LRRC25, LRRC32, LRRC58, LRRC8A, LRRC8C, LRRC8D, LRRFIP2, LRRK1, LSG1, LSM2, LSM4, LSR, LTA, LTA4H, LTBP3, LTBP4, LTBR, LURAP1, LUZP1, LY6G5C, LY96, LYAR, LYL1, LZTS2, M6PR, MACF1, MACIR, MAD2L1BP, MAFF, MAGEF1, MAGI1, MAIP1, MAML2, MAML3, MAN1C1, MAN2C1, MANF, MAP2K1, MAP2K6, MAP3K14, MAP3K20, MAP3K4, MAP3K5, MAP3K6, MAP3K8, MAP3K9, MAP4K5, MAP7D1, MAPK11, MAPK14, MAPKAPK3, MAPKBP1, MARCKS, MAST1, MAT2A, MATCAP2, MATN1, MAX, MCAM, MCL1, MCRIP1, MDFIC, MDH1B, MECOM, MED11, MED13, MED13L, MED20, MED8, MED9, MEI1, MEIS1, MEIS2, MEOX1, MERTK, MESP1, MESP2, METTL16, MEX3A, MFAP3, MFAP5, MFHAS1, MGARP, MGAT4A, MGAT5, MGAT5B, MGME1, MICAL2, MIDEAS, MIEF2, MIGA2, MISP3, MKLN1, MLKL, MLLT3, MLXIP, MMACHC, MMP14, MMP24, MMP27, MMS19, MN1, MND1, MNT, MOB1B, MOCS3, MORC2, MORN1, MORN3, MORN5, MOSMO, MOSPD3, MPHOSPH9, MPZL1, MR1, MRPL10, MRPL17, MRPL18, MRPL21, MRPL33, MRPL4, MRPL43, MRPL51, MRPL52, MRPS15, MRPS23, MRPS26, MRPS28, MRRF, MRTFA, MRTFB, MS4A15, MSRB1, MSRB2, MTA2, MTARC2, MTBP, MTCH1, MTFR1L, MTFR2, MTG2, MTHFSD, MTMR12, MTMR3, MTNR1A, MTO1, MTREX, MTSS2, MVB12A, MXD1, MXI1, MYBL1, MYBPHL, MYCL, MYH10, MYL10, MYL12A, MYL6, MYLK2, MYMK, MYO10, MYO1A, MYO1C, MYO1E, MYO9B, MYOF, MYOM2, MYOZ1, MYOZ3, MYSM1, N4BP1, NAA25, NAA30, NAA40, NAB2, NABP2, NADSYN1, NAF1, NANOS3, NAPG, NARS2, NBEA, NBEAL2, NBR1, NCAPD2, NCCRP1, NCK1, NCK2, NCOA2, NCOA3, NCOA7, NCOR2, NCR3, NDRG1, NDUFA8, NDUFB6, NEB, NECTIN1, NECTIN2, NECTIN4, NEDD9, NEIL2, NEK2, NEK7, NEK9, NELFCD, NENF, NEO1, NET1, NETO1, NEURL1B, NFAT5, NFATC1, NFATC2, NFIA, NFIB, NFIC, NFIL3, NFIX, NFKB2, NFKBIA, NFKBIB, NFKBIE, NFKBIL1, NFKBIZ, NFS1, NHEJ1, NHERF2, NHERF4, NHLRC2, NIBAN1, NIBAN2, NICN1, NIN, NIPAL3, NIPBL, NIPSNAP1, NISCH, NKX3-2, NLRP6, NLRX1, NMB, NME1, NME2, NMT2, NNAT, NODAL, NOG, NOP58, NOP9, NPAS1, NPM3, NPPC, NPR1, NPTX1, NPTX2, NPW, NQO1, NR0B2, NR4A1, NR4A2, NR6A1, NSD3, NSFL1C, NSL1, NSMCE1, NSMCE2, NSUN2, NT5C2, NTMT1, NTN1, NTN4, NTNG2, NUAK1, NUDT13, NUDT6, NUFIP1, NUMB, NUP188, NUP37, NUP88, NXN, NXPH2, NXPH3, NYAP1, OCEL1, OGA, OGDH, OGFOD2, OLFM2, OLFML2A, OLR1, OMA1, OMD, OPN5, OPTC, ORC2, ORMDL2, OSBPL8, OSCP1, OSER1, OSM, OTUB1, OXNAD1, P2RX1, P2RY14, P3H2, P3R3URF, PACC1, PACSIN2, PADI2, PADI3, PAFAH1B2, PAFAH2, PAIP2, PAK1IP1, PALD1, PALS1, PAPSS2, PARD6A, PARP2, PARP9, PARPBP, PARVB, PATL1, PCARE, PCBP1, PCBP4, PCDH1, PCDH12, PCDHGA4, PCF11, PCGF1, PCID2, PCM1, PCNX1, PCOLCE, PCP4L1, PCSK2, PCYOX1L, PDCD4, PDE3B, PDGFB, PDGFRA, PDK2, PDK4, PDLIM2, PDLIM5, PDLIM7, PDS5B, PDYN, PDZD9, PEAK1, PECAM1, PELI1, PELP1, PEMT, PERP, PEX10, PEX6, PFDN4, PFKM, PGGHG, PGS1, PHLDA1, PHLDA2, PHLPP1, PHYHD1, PI4KA, PIAS3, PICALM, PIEZO2, PIF1, PIGB, PIGC, PIGF, PIGT, PIGV, PIK3C2B, PIM1, PINX1, PIP4K2C, PIP5KL1, PITPNA, PITPNM1, PITPNM2, PITRM1, PITX3, PIWIL1, PIWIL2, PKDCC, PKIG, PKNOX2, PLA2G3, PLA2G4E, PLA2G6, PLAAT5, PLAU, PLB1, PLBD2, PLCG1, PLCG2, PLD2, PLD3, PLEKHF1, PLEKHG6, PLEKHH3, PLEKHO1, PLEKHS1, PLIN3, PLK2, PLK3, PLPP1, PLVAP, PLXDC1, PLXNA2, PLXND1, PMF1-BGLAP, PMM1, PMP2, PNKD, PNOC, PNPO, POC1A, POC1B, POFUT2, POFUT4, POLR1A, POLR1C, POLR2F, POLR2H, POLR3E, POLR3H, POMGNT1, POP4, POP5, POP7, POPDC2, POSTN, POU2AF3, POU2F3, PPA1, PPARA, PPARD, PPARG, PPARGC1B, PPCDC, PPIL1, PPM1K, PPM1M, PPM1N, PPP1CB, PPP1R18, PPP1R21, PPP1R27, PPP1R3A, PPP1R3C, PPP2R1B, PPP2R5A, PPP2R5B, PPTC7, PRC1, PRCD, PRDM10, PRDM11, PRDM12, PRDM5, PRDM8, PRELP, PREX1, PREX2, PRKAR1B, PRKCA, PRKCE, PRM2, PRMT9, PROX2, PRP4K, PRPF19, PRPF4, PRPF6, PRPH, PRR7, PRRC2A, PRRX1, PRSS51, PSMA1, PSMA7, PSMA8, PSMB1, PSMB11, PSMC3IP, PSMD12, PSMD4, PSME3IP1, PSRC1, PTBP3, PTCD2, PTCD3, PTCH2, PTGER2, PTGER4, PTGES2, PTGS1, PTK2B, PTPN14, PTPN2, PTPN9, PTPRA, PTPRE, PTPRG, PTPRN, PTRH1, PTRH2, PUM1, PURB, PUS3, PWWP2B, PXN, PXYLP1, PYCARD, PYGL, PYROXD2, QNG1, QRICH2, QTRT1, RAB10, RAB11FIP5, RAB14, RAB20, RAB27A, RAB30, RAB36, RAB3IL1, RAB43, RAD1, RAD18, RAD51C, RAD9B, RAE1, RAF1, RAI1, RAI14, RAMP3, RAP1B, RAP2B, RAPGEF1, RAPGEF2, RAPGEF3, RARA, RASAL2, RASD1, RASL11A, RASSF1, RB1, RBFOX2, RBM17, RBM18, RBM19, RBM22, RBM38, RBM39, RBMS2, RBPJ, RBPMS, RBX1, RCBTB2, RCE1, RCSD1, RECQL5, REEP2, REM1, RER1, RERE, RET, RETREG2, REV3L, REX1BD, RFC3, RFTN1, RFTN2, RFX5, RGCC, RGL1, RGP1, RGS16, RGS2, RGS3, RHEBL1, RHNO1, RHO, RHOB, RHOU, RILP, RILPL1, RIMKLB, RIOX1, RIPK4, RITA1, RLN3, RMC1, RNASE4, RNASEL, RND1, RNF14, RNF144B, RNF145, RNF152, RNF157, RNF182, RNF19A, RNF20, RNF212B, RNF217, RNF222, RNF41, RNF7, RNPEP, ROBO3, ROCK1, ROCK2, ROMO1, RPAIN, RPAP3, RPH3AL, RPL26L1, RPL28, RPL29, RPL37A, RPS11, RPS23, RPS6KA5, RPS6KL1, RPUSD4, RRBP1, RRP1, RRP8, RSL24D1, RSPH14, RSPH9, RSPO2, RSPRY1, RTBDN, RTF2, RTN2, RTN4, RTN4RL1, RTRAF, RTTN, RUNX1T1, RUSC2, RUVBL1, RWDD4, RXFP2, RXFP4, RXRA, RYK, S100A1, S100A10, S100A6, S100A9, S1PR1, S1PR3, SAC3D1, SACM1L, SAE1, SAG, SAMD10, SAMD4A, SAMD4B, SAMD8, SAP30BP, SARNP, SART3, SAV1, SAXO6, SBF2, SCARA3, SCARA5, SCARF1, SCD, SCG3, SCGB1A1, SCN10A, SCNN1A, SCRN2, SCRT2, SCUBE1, SCYL1, SDAD1, SDCBP2, SEC14L1, SEC14L5, SEC24B, SEMA3A, SEMA4A, SEMA4C, SEMA4G, SEMA7A, SENP1, SEPTIN11, SEPTIN3, SERBP1, SERINC3, SERINC5, SERP2, SERPINB5, SERPINE1, SERTAD2, SETBP1, SETDB1, SF3A1, SFMBT1, SFXN2, SFXN3, SFXN4, SGCA, SGCG, SGO1, SGPL1, SGSH, SH2B2, SH2B3, SH2D3C, SH2D4B, SH2D6, SH2D7, SH3BP2, SH3GLB2, SH3PXD2A, SHISA2, SHISA4, SHISA8, SHKBP1, SHOC1, SIGIRR, SIK2, SIK3, SIL1, SIN3A, SIRAL1, SIRT2, SIRT5, SIT1, SIX1, SIX2, SKAP2, SKI, SKIDA1, SLA, SLC10A1, SLC11A1, SLC16A11, SLC16A12, SLC16A13, SLC16A14, SLC16A6, SLC16A8, SLC22A8, SLC24A5, SLC25A29, SLC25A39, SLC25A45, SLC26A11, SLC26A8, SLC27A3, SLC28A3, SLC29A1, SLC29A3, SLC2A12, SLC2A6, SLC2A9, SLC30A4, SLC35B1, SLC35C1, SLC35F6, SLC38A10, SLC38A2, SLC38A3, SLC39A1, SLC39A14, SLC39A5, SLC3A2, SLC40A1, SLC43A2, SLC44A3, SLC45A1, SLC4A9, SLC52A3, SLC67A1, SLC7A10, SLC7A5, SLC7A7, SLC7A8, SLC9A8, SLC9C1, SLIT3, SMAD3, SMAD6, SMARCA5, SMARCC1, SMARCC2, SMARCD1, SMC3, SMCO2, SMCO3, SMG7, SMIM14, SMIM24, SMIM32, SMIM5, SMNDC1, SMOC1, SMOX, SMTN, SMUG1, SMURF1, SNAI1, SNAI2, SNAP29, SNAPC1, SNAPC5, SNRK, SNRNP70, SNRPA, SNRPD1, SNTB2, SNU13, SNUPN, SNX14, SNX18, SNX33, SOCS1, SOCS3, SOCS5, SOCS7, SORBS1, SORBS2, SORBS3, SORT1, SOST, SOX10, SOX13, SP3, SP7, SP9, SPA17, SPARC, SPATA2, SPATA20, SPATA3, SPATS2L, SPC24, SPCS3, SPDYA, SPEN, SPG11, SPG7, SPHKAP, SPINK4, SPIRE1, SPMIP10, SPNS3, SPOCD1, SPOP, SPOUT1, SPP1, SPPL3, SPRTN, SPRY4, SPSB1, SPTBN1, SPTBN2, SRD5A1, SRGAP1, SRGAP3, SRGN, SRL, SRSF1, SRSF10, SRSF5, SRSF7, SRXN1, SS18L1, SSBP2, SSBP3, SSH1, SSH2, SSH3, SSTR5, ST14, ST6GALNAC2, ST6GALNAC4, ST6GALNAC6, STAC3, STAG1, STARD10, STAT2, STAT6, STIM1, STIM2, STK17A, STK17B, STMN3, STOM, STOML1, STPG1, STRAP, STRN4, STX6, STXBP1, SUDS3, SUFU, SULF1, SULF2, SUPT16H, SUSD6, SVEP1, SVIL, SWAP70, SYCN, SYN3, SYNE3, SYNJ2, SYNM, SYNPO, SYT13, SYVN1, SZT2, TAAR9, TAB1, TACR2, TACSTD2, TAF10, TAF4, TAF6L, TAF7, TAF8, TAGLN, TAMALIN, TANC1, TARBP1, TAS1R1, TAS2R41, TASOR, TATDN3, TBC1D2, TBC1D23, TBC1D2B, TBL1XR1, TBPL1, TBX2, TCF7L2, TCP1, TCP11, TCTA, TEDC2, TEKT3, TELO2, TESK2, TEX14, TEX2, TEX264, TFAP2E, TFAP4, TFIP11, TG, TGFB1, TGFBR2, TGFBR3, TGM2, THAP4, THBS1, THG1L, THOC1, THSD8, THUMPD3, TIGAR, TIGD3, TIMM17A, TIMP3, TINAG, TIPE1, TIPE2, TIPIN, TLCD3B, TLCD5, TLDC2, TLE3, TLE6, TLNRD1, TLX2, TM2D3, TM4SF4, TM4SF5, TM7SF3, TM9SF2, TMBIM1, TMC1, TMEM115, TMEM120A, TMEM120B, TMEM131L, TMEM135, TMEM151B, TMEM160, TMEM17, TMEM175, TMEM179B, TMEM181, TMEM184B, TMEM223, TMEM230, TMEM238, TMEM242, TMEM247, TMEM259, TMEM270, TMEM54, TMEM59L, TMEM88, TMEM92, TMEM94, TMEM95, TMEM98, TMOD2, TMPRSS13, TNFAIP3, TNFRSF13C, TNFRSF1A, TNFRSF21, TNFSF13, TNFSF4, TNIP1, TNK2, TNNC1, TNNI2, TNP2, TNRC6B, TOB2, TOE1, TOMM20, TOMM40L, TOMM6, TOR2A, TP53, TP53I11, TP53INP2, TP53TG5, TPCN1, TPD52L1, TPD52L2, TPP1, TPX2, TRAF1, TRAF3IP2, TRAF3IP3, TRAF5, TRAIP, TRAK1, TRAP1, TRAPPC11, TRAPPC3, TRAPPC3L, TRAPPC9, TRDMT1, TREX1, TRIB1, TRIM35, TRIM8, TRIO, TRIP4, TRPC4AP, TRPM7, TRPS1, TSC22D4, TSEN2, TSEN54, TSFM, TSLIG1, TSPAN1, TSPAN10, TSPAN14, TSPAN15, TSPAN18, TSPYL1, TTC21A, TTC9B, TTF2, TTI1, TTPAL, TUBB1, TUBD1, TUBGCP6, TULP1, TULP3, TUT7, TWF2, TWNK, TWSG1, TXN2, TXNIP, TXNRD1, TYW5, UBA52, UBASH3B, UBE2B, UBE2D2, UBE2H, UBE2J1, UBE2S, UBE4A, UBL3, UBLCP1, UBTD1, UBXN1, UCHL1, UGCG, ULK4, UPK2, UPK3A, UQCC1, UQCC3, UQCR10, UROD, UROS, USB1, USE1, USH1C, USO1, USP16, USP2, USP24, USP36, USP37, USP4, USP45, USP46, USP48, UST, UTRN, UVSSA, VAMP1, VASP, VAV2, VAV3, VAX1, VAX2, VCL, VCPKMT, VEGFA, VEZF1, VEZT, VGLL4, VILL, VIM, VKORC1, VMO1, VMP1, VNN2, VPS13D, VPS45, VSIR, VWA3A, WAC, WASF2, WASHC5, WBP4, WDFY2, WDFY3, WDR18, WDR38, WDR5, WDR59, WDR6, WDR73, WDR74, WFDC10A, WFDC11, WFDC8, WFDC9, WFIKKN2, WFS1, WIPI1, WNK1, WNT2B, WNT5A, WNT5B, WNT6, WNT7A, WNT7B, WRAP53, WTIP, WWP2, WWTR1, XPO4, XTBD1, XXYLT1, XYLB, YAP1, YARS2, YES1, YIPF1, YPEL2, ZBP1, ZBTB11, ZBTB16, ZBTB2, ZBTB3, ZBTB38, ZBTB46, ZBTB49, ZC2HC1C, ZC3H10, ZC3H12D, ZC3H15, ZC3H4, ZCCHC24, ZCCHC8, ZDHHC16, ZDHHC18, ZFAND3, ZFAND5, ZFAT, ZFP36L1, ZFP36L2, ZFPM1, ZFTA, ZFYVE27, ZHX3, ZMAT5, ZMIZ2, ZMYND10, ZMYND15, ZNF174, ZNF200, ZNF281, ZNF319, ZNF326, ZNF366, ZNF385A, ZNF395, ZNF410, ZNF423, ZNF524, ZNF532, ZNF572, ZNF579, ZNF598, ZNF609, ZNF618, ZNF639, ZNF646, ZNF668, ZNF691, ZNF697, ZNF703, ZNF706, ZNF710, ZNF740, ZNF784, ZNF865, ZNRF1, ZNRF3, ZSWIM6, ZWILCH, ZYX
